Gene lists read by software from the paper's tables and supplementary files (Rummagene). Names were converted to human gene symbols, whatever the organism studied; row order is not kept.

Genes (9): ABLIM3, CCDC85A, CHL1, CNTN5, FRMD4A, MFHAS1, RFC1, SKAP1, ZBTB20
Column: v1.xml-Table_1-gene

Paper: PMC6093297
